Paper: PMC8243926
Gene lists read by software from the paper's tables and supplementary files (Rummagene). Names were converted to human gene symbols, whatever the organism studied; row order is not kept.

Column: ECI-51-e13479-s004.docx-0-Gene
Caption: overview of these genes, the association with FLD and function is provided in Table **S4**  Table S4  Click here for additional data file
Genes (12): CASP1, DPYSL3, FGFR2, JAG1, LBH, MAT1A, NPC1L1, PAPLN, PARVB, PNPLA3, PPARGC1A, TFAM
